Source: Rummagene, which extracts columns of genes from supplementary tables. Genes are given as human symbols even where the study used another organism, and not in the table's order.

Genes (71): AKT1 APC ARAF ARID1A ATM AXIN1 AXL BARD1 BRAF BRCA1 BRCA2 CDK12 CDKN2A CHEK2 CREBBP CTNNB1 DDR2 EGFR EP300 ERBB2 ERBB3 ERBB4 ESR1 FBXW7 FGFR1 FGFR2 FLT3 GNAS IDH2 JAK1 JAK2 JAK3 KDM6A KEAP1 KIT KRAS MAP2K1 MAP2K4 MAP3K1 MEN1 MET MLH1 MSH2 MSH6 MYC NF1 NF2 NOTCH1 NOTCH2 NOTCH3 NRAS PALB2 PBRM1 PDGFRA PIK3CA PIK3R1 PMS2 POLD1 POLE PRKCI PTCH1 PTEN RB1 SETD2 SMAD4 SMARCA4 SMARCB1 STAT3 STK11 TP53 TSC2
Column: mmc1.docx-2-gene

Paper: PMC11758824
